Paper: PMC10014279
Gene lists read by software from the paper's tables and supplementary files (Rummagene). Names were converted to human gene symbols, whatever the organism studied; row order is not kept.

Column: mmc2.xlsx-S4_Cross-cohort_DAS_events-genename
Caption: by mid. We also identified a set of DAS events with consistent cross-cohort patterns (**Table S4**)  Table S4. A list of DAS events of consistent cross-cohort changes between the CHARM and Duke cohorts, related to Figure 4C
Genes (86): EPSTI1, CD300A, LY6E, MS4A4E, JAZF1, MX1, ARHGEF40, YPEL3, MZB1, ISG20, HMGN2, LIG3, SELENBP1, LGALS3, RPS16, CLK1, TUBA8, ORAI2, PPP1R18, FGD2, SSR1, ATP6V1C1, MYO7B, DDIT3, EHBP1L1, RPS3A, BRWD3, ARID3A, NFYC, ARHGEF12, MEF2B, SRRM1, TNS1, FCGR2B, RPS24, ABCC6, CREB5, SERPINA1, AKT1S1, YBX3, RILP, SAP30BP, CLDND1, SLC29A1, NLRP1, PYCARD, KY, EIF2AK2, RIPOR2, NFIX, PROK2, GATA1, CDH23, STX16, IGLL5, GALNS, GGTA1, ZNF496, PHOSPHO1, SEPTIN6, LGALS3BP, CDS2, MSL1, AGAP6, CABIN1, ATG16L2, ADAR, SUN2, EPB41, MOV10, CASP8, HCK, CRIP1, LRRK1, CARD19, MARCHF8, IQSEC1, SESN3, KIF22, PICALM, CIMAP1B, SHISA5, LST1, ABTB1, GLG1, HEBP2

Column: mmc3.xlsx-S5_HumanBase_network-GO_VERSION
Caption: network enrichment of genes undergoing DAS. Representative terms for each module are shown; see **Table S5**  Table S5. The full result of tissue-specific network analysis for DAS genes, related to Figure 4A
Genes (1138): HEBP2, ADAR, CDK11A, EPC1, RAB40B, UQCRH, RHBDF2, ITGB7, CHD4, STMN1, ZNF177, ATRX, RPL36AL, AUP1, SHKBP1, TNFRSF17, ESPL1, ZNF302, CTR9, BCAS1, THAP12, UBE2V1, INSIG1, PBXIP1, PLA2G6, PNISR, CLK4, GCH1, CACNA2D3, MGAM, BARD1, CEP192, SRSF11, MKLN1, MAD2L1, UNC79, NOC2L, PABPC4, CPPED1, HNRNPK, POLB, ZNF207, ADGRE5, ATP6AP1, KCTD20, RANBP1, MPPE1, POC5, TMEM106A, GNL2, MS4A6A, ARGLU1, PISD, MRPL33, HNRNPM, ASTE1, CRIP1, ABCC6, PSMF1, MIA2, ASAP1, TAL1, NMI, SREK1, SLC38A11, HPS4, DAZAP1, TMEM120A, NABP1, MPP1, CEACAM3, CEP63, GRINA, IQSEC1, HLA-DMB, BABAM1, SLC9D1, FDXR, CDK10, RAB2B, AMBRA1, RBBP4, STXBP5, MLXIP, P2RX5, PTP4A2, MAT2A, SYNRG, FOXO4, PTPRS, MFNG, PDLIM2, CDK5RAP3, DLG1, ARHGEF40, FXYD6, DGUOK, MDM2, QTRT2, ISG20, TTC21A, PDCD10, FANK1, CD38, SEC14L4, SAP30BP, HNRNPUL1, NLRP4, MAP7D1, PSMB10, SRP19, TUT7, VRK3, CYREN, APOL4, AP2M1, TPCN2, AMPD2, RFC2, XPO6, KY, IDH3A, THEMIS2, AP2B1, UBA52, LEF1, RIPK3, ABTB1, LPAR2, EHMT1, MLPH, PRRC2C, HLA-F, BUB1B, ARF5, CARD8, FGFR1, RCN3, GALNS, SRSF3, CANT1, CIC, MRPL20, CD74, TNNT3, PML, LMTK1, LMNA, HDGF, CHMP2B, TMEM123, SNF8, TMEM9B, DERL3, RAB37, PROK2, PHAF1, BTN2A1, STXBP2, GOLM2, OGA, PDHB, SCNM1, TMEM260, SLC11A1, UBE2A, NFYC, RPS2, MATK, TSPAN4, AURKA, MATCAP2, MEF2D, CLDN12, NADSYN1, RPL15, KLRK1, SYNM, DSTN, WDR44, USP33, SMIM29, DEPDC1B, USP32, NCAPD3, GSPT1, FZD6, SH3BP2, DYNC1H1, NF1, EIF3D, DVL1, EFTUD2, CNN2, MAPKAPK5, SIDT2, BRF1, GATAD2A, CD247, L3MBTL2, PPP1R18, RAF1, ARFIP1, ORAI2, RBM23, PSME2, VRK2, PICALM, LPCAT3, NAE1, UBE2K, RPS6KB2, SPAG16, NDUFS2, ABI3, ATG13, SERBP1, ASAH1, TPP2, GCA, GLG1, TOM1L2, PRMT2, OAZ1, FCGRT, RPS9, NUP214, PHC2, RNF19B, MFF, CYP4F11, ADA2, CREBBP, JAZF1, TMEM126B, APOL1, SIK3, COMMD3, LSP1, WDTC1, KIF2A, TTLL3, GAB2, TSLIG1, GPR162, GBE1, LYL1, CKLF, ANXA2, GPR18, IL32, ATF4, COQ7, HRH2, ISCU, QTGAL, FAN1, WDFY4, SETD2, DCK, BAP1, CLDND1, INPP4A, LAT2, TSPO, COL13A1, RPS25, LRRK2, TFEB, DFFA, ATP6V1C1, GOLGA2, GLUL, CXCL3, CHAF1A, MRPS11, MTHFD2, CHEK1, TRIM13, FOXM1, GRK3, VMP1, NLRP1, OPA1, ATXN2L, DDX11, MICU2, PLPPR2, LDB1, OPTN, GATA1, AP1M1, NARS1, STARD10, C1orf162, FAM13B, CEP152, NFIX, ENO3, MOB1B, CUL2, HMGB1, DDX3X, PDLIM7, DNAJC13, PLB1, ARID4A, MAGOHB, SH2D3A, LMBR1L, RABEP1, HDAC3, KDM7A, YJU2B, CTBP1, HCK, PKN2, HRAS, TMEM183A, DENND5A, ZEB1, CLEC1B, FAM76B, SUGP2, TMEM43, PARD3, UBN1, BIRC5, RPL3, ARG1, PDLIM1, STRN4, LGALS3BP, CMC2, CNTN2, CYLD, STAT6, UBB, BTNL8, AKAP8L, SMARCC2, ACTB, MED23, MAGED1, ARRDC1, NPTN, SEC61G, FBXO27, RNF126, INTS11, SLC43A2, USP37, FAXDC2, PSMD13, EMID1, AFTPH, HDAC1, MCOLN1, CCDC12, PRR5, TRAM1, BAG6, GSK3B, TMC4, TUBA4A, IGF2R, PPP1R3E, YIPF6, GBP3, ABCD4, GMFG, KARS1, MGRN1, TNIP1, RNPEPL1, IKZF1, LGALS3, KNOP1, INPP5K, KIF22, CACNA2D2, RPLP2, WIPF1, RER1, ZYX, PLEKHH3, ITGB3BP, ARHGEF9, SHH, DDX23, UBQLN1, MIEF2, NEXN, CASP1, ZFPM1, DDX56, MARK3, UBXN11, BMAL2, KCNJ15, TMEM161A, DNAAF1, CTSB, MRPS22, ALDOA, MGAT1, RSL1D1, DYNAP, GLB1, PPP1R12A, PIP4P2, TPGS2, SIRPB1, MELK, IL4R, PPHLN1, DOK1, RPL31, ACSF2, VPS26B, FAM199X, CIRBP, CAMKK1, BPTF, NFAT5, DNAH17, RASAL3, CDC45, CTPS1, PPT1, DNAJB14, ANKRD10, QKI, CAPZB, TMEM230, ATP6V0B, KCP, ITGAL, BID, TMEM63B, GMIP, UHRF2, FCER1G, CENPN, NDUFA10, CHMP3, CD37, RAB35, TRNT1, GNB2, EVL, INPPL1, BCL2L1, RBX1, ANGEL1, MXI1, AAMDC, FAS, ZFPL1, DCP1A, ARID4B, ZWINT, TJP2, B4GALT3, ATP8B3, VPS51, SLC15A3, FGFR1OP2, CDV3, PCCB, SMARCA4, FBXO9, TAP1, RBM3, SCAP, PHF3, DGKA, GPRC5D, YBX1, HECTD4, ORC1, SIGIRR, CSTPP1, YIF1B, RPL6, RNPC3, ANAPC16, LTBP3, CREBRF, SLC24A4, MBNL1, PARP14, FCGR3B, MKRN1, ETAA1, GALM, STAG2, GOLPH3, ANXA11, KIZ, TCF7, MXD3, EMC3, RPL8, PRDX5, NDRG2, TMEM165, METTL26, FGD3, ACP1, MPV17, EDF1, CASP4, UPP1, HNRNPH1, PUM2, PSMB8, COG4, ACIN1, MBP, CCM2, SARAF, CYB5R1, PLD3, LEPROTL1, HDLBP, SPC24, NCOR2, RPS3, NBEAL2, CUL9, PSME1, BCL7B, PRPF31, SP140, ARRB2, HNRNPU, CCNJL, RGS2, ST3GAL1, SLC29A1, MAP4K5, RGL2, HNRNPA2B1, TRAF3, SLC22A5, TRAF3IP3, EPHB1, ZMIZ2, PDAP1, LY6E, PLSCR1, TNS1, TXNDC11, TRRAP, GATD1, KDM1A, TUBA1A, HIPK2, CD300LF, SLC15A4, ZNF496, HDAC10, KIF13A, EHBP1L1, EXTL3, HLA-DMA, NOP56, MYO1G, GTF3A, VPS28, IMPA2, COMMD7, RPS16, MAP4K4, BBC3, SNRNP70, RNF170, TMUB2, CD55, NTRK3, CD3G, ARHGAP4, CNBP, TRIM6, TFPI, ATAT1, SIGLEC10, PRKCD, BICD2, UBE2C, SRSF5, MLH3, FLVCR2, RALY, PRPF40A, PSMA4, MYO1F, PRKAG1, ANKS3, EWSR1, GLRX, KCNQ3, VTI1B, NAGK, TNFAIP2, OS9, PRC1, IFI27, CABIN1, EIF5, ATP6AP2, CSK, CFB, BCLAF1, LMNB1, RBM39, HBD, PHIP, BUD23, GUCY1B1, CATSPERT, KDELR2, NCBP3, FUS, ZNF185, ZMYND10, PSMC1, TBL1XR1, NCOA2, VCAN, TF, RAD23A, ATP11C, UBA2, STK40, RTN3, DGLUCY, DDIT3, CCPG1, PTPRC, LRRC49, SELENOF, ACAA1, NIN, NPLOC4, TMEM259, MADCAM1, RNF13, ENO1, CD33, PLAGL1, TNFAIP8, SF1, C1orf174, CPNE5, PTDSS2, RFX2, ST8SIA4, RACGAP1, TMEM208, HIVEP2, SLC6A6, CSF2RB, SLC39A10, CIROZ, CALM3, SLC38A5, SLC14A1, FXYD5, TNK2, PKM, DAPK2, CLEC7A, MAPKAP1, GADD45A, CMAS, ZFYVE26, IVD, MMD, HDAC7, TRIM26, MRPL21, RSRC1, ZNF616, ATIC, BTN3A2, YIPF4, SH3GLB2, NCOA1, MRPS18B, CENPT, REXO2, SNX3, RNF111, CRYZ, RIPOR2, FBRS, UBAP2, CARM1, POLR2E, PLEKHG2, PRKD2, NUCLEOLIN, SHMT2, GOLGA8B, NCAPH, STK11, VPS53, PKN1, CDC16, CSNK1G2, RUNDC3A, EMC1, PYCARD, ATP13A1, NUP54, RIOK3, HUWE1, PPP6R3, UBL5, SRSF2, HFE, TOLLIP, TYROBP, SIRPA, CLMN, DOCK8, SHC1, TERT, GABARAPL1, HECTD1, PARP9, SERINC1, GSN, CD163, WDR11, ALG8, PET100, HNRNPH3, PTPRO, NONO, MCM7, RFC5, TMX2, HIKESHI, POLG, VAMP8, MGAT4B, ATRIP, LUC7L, CPNE1, SSR1, SMPD4, RBM25, ADAM8, POLL, DGKZ, SP110, ARHGEF12, ELAPOR1, EML3, WDSUB1, MED9, NAALADL1, TMEM11, RUBCNL, CA1, COX7C, PHACTR4, RELT, EOMES, SKA1, TLR1, TBCD, CAMTA1, ACSL4, RNF11, STK16, SLTM, ST6GALNAC4, MX2, TSPAN32, PDCD2, LGALS9, MYH11, AKAP10, RPS24, NANS, STAG3, NAA25, GNAS, UNC45A, CERS2, RGS19, TCN2, SORT1, FHIP1B, SNCA, MLST8, LAIR1, FYRD1, LILRB4, MDK, MPP2, MLF2, TYMP, EPB42, THADA, BAZ1A, JADE1, TTC32, RAB24, RPS3A, RNH1, RCSD1, MX1, RPS6KA5, AGTRAP, NUSAP1, METTL9, MKNK2, SEC16A, LILRB5, FBXW7, SMC1A, SOD2, RANBP10, ESPN, TPM1, RPS27L, FCGR2B, NCAPG, CLN5, HMGN2, LCK, RBBP6, PDZK1IP1, RPN2, CLPP, PRKDC, PTPRE, IFITM2, ANXA4, PLS1, MPST, ZFAND1, MTX1, REPS2, CREB5, FMR1, RBM5, GAA, ZNF667, ATG16L2, YBX3, TICRR, ASB7, NASP, BAK1, MUC4, OSBP2, COP1, CRELD1, EIF1, PRCC, ERGIC2, VSTM1, MVP, NGLY1, GPSM3, LIMD2, BLVRB, NPM2, WNK2, TK1, LILRB3, UBE2E1, ETFA, MSL1, LILRA2, RPE, CPSF1, CD46, NPL, SUN2, MBNL3, ACSL1, HSP90AA1, RARG, DDX39A, SERPINB1, OAS2, UBE2D3, MED24, INKA2, CFP, SLC12A6, USP15, NAA50, ICAM3, GABARAP, TTC31, ZFAND6, DNM2, METTL25B, ZNF76, NSMCE2, CPEB4, NUF2, MTA1, KBTBD12, GPS1, PAPPA, TIAL1, GLT1D1, TBC1D10B, MED13L, MFSD1, TCF25, MRPL1, NBPF14, REPS1, RAB3IL1, TRIM69, EXOSC8, ADGRG5, SLC25A39, SEC31A, GUK1, TROAP, FBXL5, GPC2, PWP2, EIF2A, USP7, GRK2, RELA, CMKLR1, SH3TC1, GP9, RNF10, CSRP1, CBX3, JAK1, GTPBP2, PTK2B, ZNF793, ELOB, SPOP, TRAPPC6B, GAK, VPS41, KMO, ST3GAL2, CARD14, LUC7L3, HEMK1, EFCAB14, PHF21A, GCSAM, MAP2K3, GPSM2, CDK8, LTA4H, CCDC191, NRXN1, APLP2, NCOR1, ARHGAP17, STAT1, SRPK1, GRIP2, CCDC30, HNRNPC, ADD3, PSMD4, HBP1, SH3YL1, FECH, NOS3, TCIRG1, RPL10A, SIPA1, RPL11, USP48, DDX39B, BRAP, ATP2A2, PABPC1, ADGRE2, ROCK1, CANX, SLC44A2, IFI16, LPCAT4, SMARCD3, PCSK7, PDE4C, SCARB2, ACADVL, SECISBP2L, RAD51, STX3, STEAP4, NME4, REEP3, TLE4, SF3B1, E2F7, LYZ, NAP1L4, TAPBP, HLA-C, ZNF438, GSTK1, RPL21, LILRB2, MAX, CENPA, ARHGAP1, GSTP1, TMEM248, LONP2, UBXN6, UBE3B, SERP1, CLN3, IFI44, DVL3, ANO10, DHX9, CFLAR, MLKL, ADAMTS1, NPRL3, TTYH3, DDX60L, MEI1, ACE, BIN2, CHD2, LARP7, RETREG2, UBE2D2, FCHSD1, TFB1M, NSMAF, HDHD2, NCF1, IFT74, PPP1R12B, ABHD14B, IFNAR1, CHD3, CASP10, RNF31, ANP32A, CLK3, ARMH1, SETX, FLAD1, ARRB1, TUSC2, ACO1, ARFRP1, RELB, RPL9, RPL4, CNTNAP3, FLII, KRI1, RAB31, LMBR1, THRB, BTN3A3, PSMA3, HLA-A, LSM1, FKBP7, MAPK8IP3, NELFE, CMTR1, PADI2, SAMD8, MAP3K15, NPEPPS, LST1, FCGR2A, SERF2, YWHAE, FOSL2, ZC3H4, BMP2K, MTSS1, ABHD4, PYCR1, RIT1, DUT, HYDIN, OXA1L, GOLGA8A, SLC75A1, ASXL1, TMC8, DYSF, SRSF7, STYXL1, RABGAP1L, SNRPA1, ABCA7, CEP128, PSTPIP1, MSH2, RPS6KA3, SLC25A40, CD3D, HNRNPA1, ZNF347, NSFL1C, PDXK, CFHR3, ARAP1, SCN3B, CLINT1, BBOF1, B3GALNT1, SNX27, MYB, NF2, KDM6A, COL24A1, CTNNAL1, PFDN5, EGLN2, RBM6, PACS2, STK25
